Paper: PMC5101219
Gene lists read by software from the paper's tables and supplementary files (Rummagene). Names were converted to human gene symbols, whatever the organism studied; row order is not kept.

Column: fcell-04-00122.nxml--SEPT
Caption: mutations reveals that there are fully conserved residues with multiple mutations (Figure 4A, Table **2**)  Missense mutations in fully conserved amino acids across all septinsSEPT1SEPT2SEPT3SEPT4SEPT5SEPT6SEPT7SEPT8SEPT9SEPT10SEPT11SEPT12SEPT14
Genes (6): SEPTIN12, SEPTIN14, SEPTIN3, SEPTIN4, SEPTIN6, SEPTIN9

Column: fcell-04-00122.nxml--Unnamed_0
Genes (12): SEPTIN1, SEPTIN10, SEPTIN11, SEPTIN12, SEPTIN14, SEPTIN3, SEPTIN4, SEPTIN5, SEPTIN6, SEPTIN7, SEPTIN8, SEPTIN9
